Paper: PMC10770622
Source: Rummagene, which extracts columns of genes from supplementary tables. Genes are given as human symbols even where the study used another organism, and not in the table's order.

Column: main.nxml--Gene_symbol
Caption: using the software Cytoscape, assuming that these play a major role in the pathogenesis (**Table 2**)  The Top 10 genes selected by the highest degree as calculated using CytoscapeCDH1ERBB2EGFNOTCH1CASP3RPS27ACXCL8IL10SOX9ITGB1
Genes (10): SOX9 EGF CXCL8 CASP3 ERBB2 IL10 NOTCH1 ITGB1 CDH1 RPS27A

Column: mmc1.xlsx-Table_S2-Gene_symbol
Caption: Multimedia component 1
Genes (1909): RAET1E FOXD3 ARAP2 CTNNBIP1 SLURP1 HS3ST4 GALNT14 KLHL18 DLX4 PRR9 IL36R SYT8 PROM2 CCDC110 ASPG EPDR1 MPIG6B CALM2 PERP LY6G5B ARPC5 WDR72 FHDC1 HOXC11 CELF2 AREG LPAR2 RORC RSPO4 KCNQ4 VSIG10L S1PR5 SBSN FBXW10B PTPN22 HS3ST3A1 UPK1A NCCRP1 ELAPOR2 VTCN1 NDFIP1 WNT7A ROPN1B HS3ST6 HDGFL3 HOXD10 BOLA3 PCDHB12 SEMA7A H2BC26 PIERCE2 MAML3 WDFY2 SPCS2 TMEM213 FAM222A NPTX1 SMARCA1 VDR LOXL3 MARK2 GPR37 GPS2 PAM PDE3B TYRO3 PRSS22 RAB44 SLFN13 MT1H KLK14 SELENOF SGPP2 SPTSSB PCSK2 DEGS2 ELAPOR1 TMCC2 RELN PTPRD BIK EEF1A1 POSTN TM7SF2 TMPRSS13 ANTXR2 IRX2 AQP9 ARHGEF4 DUOXA1 CEACAM1 KRT7 SEMA4A IL36RN FAM3D ITGB7 LYNX1 ARMC9 C6orf15 LY6G6C SSPN KATNB1 ELOVL7 G0S2 TRIQK ALS2CL RASGRP1 TBC1D8 TINCR KIF5C ATG4D PBX4 TMC8 MATCAP2 CST6 CXCL8 PAQR5 DISP1 TMEM158 KRT2 SEC14L6 SP6 NIPAL2 ESPN PPIF RASAL1 LIMK2 HSPA2 KRT5 XKRX CASP12 UNC13D AADACL2 DLK2 TNNI2 BDH1 IGSF22 TMPRSS3 ADGRF4 TRIM7 GPX2 DLX2 ZNF365 ARSF SACK1H IGFL4 PLA2G4F KRT33B ADAT3 KLK5 CLDN1 TES PCOLCE2 GALR1 FGFBP1 RNF222 BRME1 EPHX3 ODAD2 PPP1R1B C1QTNF2 SPAG4 CYP2S1 TRPV3 ZBTB10 RAP1GAP KIAA1671 SPDEF PTPN3 CYP39A1 TMEM200B APOE LAMC2 NLRX1 MLANA FETUB ESRP1 CYS1 PLA2G4D NEU2 IL17RE TPX2 MICOS10 PHLDB3 SCGB2A2 LONRF1 MKNK2 CCDC85C KRT19 BMI1 SLC5A9 RAB3IP TMEM45B RECQL4 GCSAM PSD3 B3GNT4 ANO3 CYP27B1 CIMAP2 CKMT1B WWTR1 RUNDC3A RANBP3L SPRR2B TGM5 EDAR HYAL1 REEP6 C2 BHMT2 PROM1 COBL CRISP2 SLPI AQP5 KLK13 CHMP4C SLC25A10 EID1 GRIN2D AJUBA KRTAP17-1 PCP4L1 ADAMTS8 SMIM5 MVK SLITRK6 TMPRSS4 NECTIN3 PHYHIPL LRATD1 SERPINB5 PDLIM3 PIP4P2 ITPR2 CRYBG2 ARRDC4 MARCHF3 KIFC2 LRCH2 LYPD2 DHRS1 CPQ KERA RHPN1 TGFBI TESK2 RPS15A CASZ1 H3-5 GJC3 TGFA ITGA3 EREG LYPD6 FGFR3 CPTP SV2A GLB1L3 XKR4 S100A4 RPL24 GJB6 ACSM6 PASK KRT34 FANCE MEST MKRN2OS LPL NGFR STBD1 GSTA3 GALNT3 GAP43 SPTLC3 KCNS1 ORAI1 C11orf87 MIB2 B3GNT3 CCDC120 RAB3D PLEK2 GPD1 REEP2 TGM1 CPED1 EPS8L1 PIDD1 C1orf53 TMEM59L ARHGEF16 FREM2 MAST1 CLCA2 CCSAP TCEAL3 ZNF676 SLC47A2 IL36B SDR42E1 XCR1 ERBB2 NOS1 CEP170B ARHGAP40 GABRG3 NOD2 BHLHE22 STYK1 MAB21L4 SORBS2 PLPP4 TACR1 F3 SOX7 CNGA1 H2BC21 ATP10B DDR1 ECM2 ELOVL6 SLC14A1 ALDH3B2 CD207 ARRDC1 LCE7A VSIG2 CLXN MPPED1 INA CHSY1 COX17 PADI3 ASPRV1 KRT74 FGD2 PHAF1 PLB1 SLC6A14 P2RY11 ELMO3 CDC42BPG CERS4 TNFAIP6 DAGLB KRT80 SOX21 TSTD1 PCDH18 SLC6A11 B4GALNT3 DCD INSRR SMPD3 ATP5MK DLX1 ZNF281 XKR6 ANKRD2 KIAA1958 ADAM15 FCGR3B NTN4 DOLPP1 EDDM13 CLMP TOM1L2 TYRP1 SLC38A1 REELD1 JCHAIN GRM2 DHCR7 PGCKA1 PAEP COL4A3 S100P AKAP5 TMSB15A TTK IQANK1 FOLR3 NDRG4 FRMPD1 CYP4F12 UAP1 LIMS1 ACVR1 EMP3 NUDT11 DQX1 SGK1 HOXC8 TFCP2L1 FOXI1 NIPAL1 S100A7A CITED4 KRT27 ELF5 JAZF1 DLX6 ZBTB7B SMIM22 APCDD1 IL1RN TMEM230 NECTIN4 TRARG1 NPM1 C1QTNF3 ORC1 MXD3 GBP6 IKBIP SPRR2G ASCL2 MACC1 LTF PPP1R14C XDH DCST1 KRT15 CDCA4 NBEAL2 ACSL4 LHX8 TBX5 FANCD2 ATG16L2 SMS MROH6 PCDHB2 FBXL16 SEMA4D HNF4G HES5 TNFRSF18 P2RY1 DOK5 SACK1C TBC1D10C SNRPE PLA2G2F FAM25A CHKB ABCB4 GCOM1 GPLD1 ACSBG1 BLNK SAMD10 POU3F1 MMP7 BICDL1 BMPR1B S100A2 IFNLR1 SIX1 RDH12 LGALS1 CEACAM7 SH3RF2 PLEKHN1 MKX FAM107B ADH1C SYNGR2 PTMA CDA SCX HMGA2 SULT2B1 ZG16B CENPM KRT86 KRT1 FBXL6 BICDL2 FHIP1A CRNN ETV1 FRMD1 CLDN3 MSMB BTC FAAH PRR22 ATP12A ASF1B CRYAB HTRA1 LPIN3 GSC WNT3A AGFG2 F11R EEF1A2 PIK3C2B ZNF296 SLC31A2 ATP6V1C2 PLAC1 ANGPTL2 CHD7 RAPGEFL1 SFXN2 CEACAM19 PCP4 CYB561D1 AP1M2 CCL8 PRICKLE2 CARD14 NRXN1 PICK1 PLCXD1 SLC45A4 DEF6 USP2 KLHDC8A LIG1 TP53AIP1 LCE6A GABRA3 CYP4F8 CCZ1 TMEM100 RAB32 FCHO1 COL26A1 PON3 EYA4 HAP1 BUB1B KRTAP1-1 LIPE DUSP7 LSR PLLP RIC3 ADGRE2 GUCY2C SOWAHA KIF12 EVX2 NEDD9 E2F2 THBS4 NPFFR2 ACP3 AGT SLC16A11 MAMDC2 BLMH OCA2 HOXB5 CAMSAP3 BRIP1 FABP5 PARD6B NPW CAMK2N1 CA13 SPINK5 SPINK1 ITPKC GAN CCDC9B PPFIA3 TMEM86A PLPP2 DAPL1 CYP2C9 ANXA5 RGS3 MFAP3L STAP2 CELSR2 GCNT2 EML4 LCE1D CIBAR1 SULT1E1 KLC3 CCL18 GEM SCGB3A1 TSPAN2 PAK6 CD99 BEX2 TPRN FLVCR2 OTOP2 LLGL2 BMP5 RAB31 GGCT FHL5 TGFB2 CEP170 KDF1 DCLK3 OVOL2 PGAP2 LCE1C PLCH2 PRDM1 ARG1 PRND CLDN10 MPZL2 DSC3 PMEL BHMT RAB26 KPRP PADI1 TBX1 PLXNB1 GABRP LCE2C KAT2A IFFO2 RNF152 MT1A MUC15 BBOX1 RTL10 RPS26 CEACAM6 LCE1B MYO19 MEX3B SRPX2 TCEAL7 SREBF2 EPB41L2 ATP6V0A4 CDH26 TNK1 SFTPD HOXC6 TEX101 PDGFC CDT1 ITGAV ENTPD2 ITGAX FOXA1 PABPC3 POPDC3 PCDHB10 CNTLN LY96 MBOAT2 CATSPERG GLIPR2 LRSAM1 EIF5A2 SH2D3C FIBIN PLEKHH1 WIPF1 H2AC6 PRELID2 SEMA4B CCR3 AK5 ERFE CEACAM5 MAP1LC3C NUP210 HASPIN CECR2 IMPA2 SGCE HOMER2 MLF1 VPREB3 PLOD2 SOX9 BCL11B IQSEC3 KLK10 S100A10 TMC6 SCUBE3 GLIPR1 PRSS3 DENND2D IL19 PAQR7 DPP4 LPAR3 MYBL2 PTCH1 RHBG ANKRD23 FBXO44 KRT78 SYNDIG1 EGR3 LGI3 PAX3 KLK7 CELSR1 FAM167A LRRC26 SLC26A9 KCNN4 ITPR3 CDC20 TMEM200A CADM4 SLC1A6 CXCL17 HOXA11 ABCB9 MREG CRCT1 SOHLH2 FGF14 ZNF267 ZIC3 RHOV CTXND1 SLC44A5 PLS1 MGAT3 CDH1 SMAGP COL8A2 KRT79 PKP3 JAG1 PRTFDC1 MUC16 TMEM134 MT1G SERPINB7 SNX4 GRAMD1C SLC23A1 SYNJ2 FADS6 PTGIS APLN IL2RB FABP3 TREX2 NT5E RNF144B RRM2B LPAR1 ROPN1 PRAG1 SCNN1G TTC22 CSNK2A2 CLDN7 AOC1 SPRR2E SAPCD2 TMEM74B RAB38 IRF6 TMEM164 LYPD3 SLC52A1 FAS FAM167B SYTL1 TRMT9B KLK6 ESPL1 NOL3 PADI2 ANKRD22 CRTAC1 RPL34 POF1B LAD1 IPCEF1 N4BP3 SMPD2 ANXA9 SDCBP DOK4 ADM MEDAG EFNB2 KY SPRR2A SLC2A1 CENPQ TACSTD2 STXBP2 ACSS1 TWIST1 NTRK3 MARVELD2 CNFN GPRC5C CASP14 TNNT1 PCDH1 TUBB4B HOXA13 INPP5J LONRF2 MT1M SLC5A1 RAPGEF4 AURKB SLC7A1 RPL18A CYP2C18 KLF5 LAMB4 GUCY1A2 VAT1L CLTB SEC11A BASP1 KLK8 ELOVL4 TNMD KLRG2 C6orf132 SMKR1 CORO2A SCGB2A1 GGH FLG2 RASSF5 KCTD16 WFDC5 TWSG1 PDE8B TTC12 TK1 TRIM14 RIMS3 PLEKHG6 PSAT1 DOCK6 HMGB1 DSG3 PLA2G2A PSD4 MAP7D2 TIAM1 HS2ST1 TMEM263 MYOZ2 ANXA8 ADAMTS5 SLC68A1 WFIKKN1 MSANTD3 GPC1 FGD3 IGFL2 KRT85 LY75 DLX3 ABLIM2 RAB11FIP4 STAC2 ARHGAP27 PLAC8L1 SGCB EHF DUOX2 SLITRK5 WWC1 RALGDS SLC38A6 TP63 GFRA3 FAM110A KRT17 NEBL CD164L2 PPP2R2C HDHD3 GJB3 PALD1 COL9A3 RBM24 POLE PGM2L1 ARL6IP5 ATP13A4 AGMO SERPINI1 KRT75 PCDHB16 TMEM154 CHRM1 GSTO2 IVL ABHD12B MKI67 RCAN3 PGAP4 EID2B ATP6V1B1 TMEM79 CXADR AKR1B10 SEMA4G CDH12 RUNX3 TRPV6 BICD2 CXCR2 KCTD4 ANXA1 CALML5 SCNN1A COL2A1 DCST2 ATP13A5 CSAD CHI3L1 RNF175 CAPN8 RGS14 GSDMA IL1R2 MMP13 KCNK7 CYSRT1 P4HA3 COL28A1 PCLO MICALL1 NFE2L3 CLCN5 CCDC136 RNF225 SCGB2B2 CYP2W1 SLC41A2 PCDH7 GRHL1 PLIN1 POU2AF2 FGF10 E2F8 SERPINB10 CDC45 MCTP2 PGLYRP4 TMEM125 ALOX15B DSG2 HOXC13 ADH1B TMEM254 ALOX15 PRKCZ PRUNE2 ENPP5 SGTB PTPRF MPZL3 GLRB HSPE1 EPHA4 PKLR KRT23 IL17D TNFSF11 KRT3 NECAB1 FUT1 ATP2A3 DPYSL3 HSPB7 VBP1 TBC1D19 SLC9A7 FAT2 FBXO27 ADAM19 LCE2D GYG2 FBXO2 CCN6 COX6B2 DSEL LPAR5 SLC7A11 MAT1A EPB41L4B HPDL NTF4 SIRT7 CD109 KCNH8 KLRF2 BAG2 HOXD11 TRIM62 GPAM B3GALT5 NOX4 SACK1D IL18R1 SNORC LCE1A ITGB4 RPL9 GRIN1 HOXA10 SCGB1D2 PKD2 MST1R KCNC3 PPARD RP1 ALOX12 LIPN FOXN1 NUAK2 ALDH5A1 TEKT5 FABP7 EGLN3 CDO1 ANTXR1 PNPLA7 SUSD4 CRYBB1 C1orf74 ZNF273 MFSD6 TCHH MYCBP2 ETS2 PPP1R13B RASGEF1C ACP5 MEOX2 FRMD5 NXPH4 STAB2 UQCRB MAST3 NOTCH3 GSDMC BANK1 NIPAL4 SERINC2 RNF39 ZNF208 PVALB SOX10 RHBDF2 CA14 KRTCAP3 IL20RB DLK1 TNFSF4 KRT10 FILIP1 BCL2L10 BPIFC EPHA1 GFOD2 DCN SLC12A2 ADCK1 RGS17 MAP2 ABCA13 PPP2R2B EPS8L2 SETD9 TMC4 ATP13A2 LIPH ULK3 FZD8 FHL1 VWA3A SOSTDC1 GDPD2 PLA2G4E ADGRG6 MXRA7 PRSS27 ADGRG1 SPESP1 KRT81 PRRG2 CORIN CNIH3 RAB27B PLA2G3 DCT LNX1 TMEM47 CLIC3 MORN3 NFASC SLC7A4 ITGB6 FILIP1L NKPD1 HTR2A FERMT1 C1orf116 CFL2 GRHL2 IRX4 OTOP3 IL37 GPR157 C2CD2L GPT H2BC5 TFAP2A FA2H PHGDH CLDN4 TNNT2 PTPRZ1 ACTG2 PLAAT5 ATP2C2 KRT8 TMEM132D CERS3 RPTN STARD5 CXCR1 SLC52A3 PITX2 ADAMTS12 PTGS1 GATA3 NPNT RPS27A EDN2 RPS3A FMO5 SLC14A2 P2RY2 EML2 ALDH1A1 LMOD3 CNN3 ARHGAP20 ABCC3 CLEC2A LMO3 RPL14 ACAD9 ALDH4A1 BEND6 SOX15 HR MVD MAL LGALSL C1QTNF12 BCL11A LCE2A NRCAM SLC46A2 FSTL4 IFITM10 SDC1 PYCARD TNFRSF11A CRISPLD1 SAMD4A VIT NLRP2 TCEAL2 KLHL25 PTHLH NLRP10 TNFRSF25 BMPR1A ALOXE3 RELT GPR143 POLQ HES2 C1D ENPP1 EXPH5 ZNF711 RASSF6 SH2D3A FAM135B C1orf210 HSD17B11 SLC60A1 RAP1B TRIM59 DACT2 GLTP KIAA1586 TRPM8 FMOD PYGO1 RP1L1 CES4A KRTAP1-3 CDKL2 ANK2 RAB9B ENDOU IRS1 ATP5F1E MINK1 ANGPTL7 DHRS4 ACER1 SHANK2 ESRRG SLC6A4 CDK14 ALOX12B NOTCH1 BNC1 PCDHB4 HSPA1B OPCML CARMIL3 PPP1R1A LTBP1 HPX GLYAT TOP2A ZNF385A PRAM1 RBP1 FGF16 CGRRF1 RETREG1 SLC16A10 LARGE2 TTC39A CD24 SLC5A8 PTK6 MNMIP1 GABRB2 COXFA4L3 GPC6 RSPO2 TUBA4A CFAP144 HOPX ARHGEF37 AP1G2 TMEM35A ACKR4 NEURL1B SACK1G COL17A1 CDH23 PHTF2 KCNK6 LCE2B GJB4 SMIM20 HSPA4L P4HA1 SIK1 THEM6 MYH14 ELMOD1 LARP6 C8orf88 GPT2 SPTBN2 SEMA3D CDHR1 EPN3 MOGAT2 CDKN1C C6 CYP4F3 FLRT3 RGS20 RECQL5 IL18RAP SYT17 DOCK3 REEP4 CALD1 MAP7D3 DLL1 KCNK5 TST BNIPL CBLN2 SLC6A20 MEGF11 TMCC3 TROAP ATG2A ASGR1 SLC16A4 CCL22 SEMA3F AADAC CD177 PGM2 IL10 TMEM63C ARHGEF28 HRK KCNJ14 ABCA12 SACK1A SLC8A2 LCN2 A2ML1 TMPRSS5 PSORS1C2 THSD4 LOXL2 LMO1 GAL NOX1 EGF PAPSS2 DOCK11 SPTBN5 TMPRSS2 ARHGEF5 BCHE CEP85 PDGFD THEM5 C1orf226 SPNS2 D2HGDH PHLDB2 GPX7 PRSS8 CKMT1A IDE FNDC10 LMTK1 GRAMD2A PHACTR3 OVGP1 EPCAM POU2F3 NR6A1 COLEC12 LORICRIN SDCBP2 LIPM USP43 KRT33A YBX2 C1orf159 SMPDL3B KRTAP9-8 NCAM1 ATG9B SHISAL1 RANGAP1 DENND2C UGDH CIDEC PHLDA1 DSG1 ZNF572 NHERF1 TNNI1 HYAL4 CRYBG1 LRIT2 CYP2J2 PATJ LAMB3 RFLNB SACK1F E2F1 SMTNL2 DIXDC1 SLC15A1 CCDC17 SERPINB2 SPINT1 RIPK4 RBBP8NL DSC2 EPHX2 DUSP2 TFAP2B RPS6KB2 CWH43 TNK2 FGF22 KPLCE RPS10 TIMP2 EVPL WNK2 ERBB3 LCE4A GTF2H2C CDS1 NTRK1 LYVE1 SLC37A2 GMFB NECTIN1 STEAP2 PRRG4 CCDC88C SNX7 BSPRY NTN1 DMRT2 LMTK3 CADM1 TLCD1 SLC39A2 LGR6 COL4A6 NPAS1 SDR9C7 SDR16C5 TMPRSS11E LBH NEGR1 POPDC1 BRINP1 KCNIP2 MAPKBP1 CPA4 NUDT10 SCAP PLD1 TREM1 MLLT11 LRRC17 CARD10 PDCD6 NSG1 CA6 SLC22A23 MUCL1 LRGUK FERMT2 VPS13D GCAT ADIPOQ DGKI AIDA KIF18B FOXD1 KRT4 VWA2 CYP4F22 EXTL1 SLC16A6 TTLL7 LMNTD2 JUP AQP3 GJB5 RANGRF MYRFL PCDHB5 F2RL1 PARVA GRHL3 EPPK1 RASSF7 CRISP3 VAV3 KRT71 UBE2Q2 ABCA7 ETV7 RAET1G PHF24 ESRP2 ACAN FXYD3 GRB7 C5orf46 SDC2 FLNB PAIP2B PTGER4 NEB TAF7L IL22RA1 KRTDAP FAM131B TTLL12 SPON2 TRPM4 RHBDL2 TPD52L1 FCGBP PRDM8 DISP2 CASP3 PGBD1 WFDC12 FDCSP HRH1 BAMBI HMGCR UGT8 DTX2 EGFL6 ADAP2 DGAT2 PGLYRP3 DAPP1 MYEOV MGP PIP HSD11B2 HOXD12 LDHB SCNN1B CNKSR1 TNFRSF13C RAB11FIP1 TOM1L1 ALDOC SLC4A11 RBM47 SIX2 TMSB4X DGKA EPB41 MFSD2A C2CD4D DLG2 PLEKHS1 TSEN54 RHOBTB3 ACSM3 LCE5A PDZK1IP1 FOLR1 PITPNM3 LGALS7B WNT4 SFN SNX10 CYP3A5 GPR137C SLC27A4 STEAP1 CCNF CSTA FAM110C CLDN16 PLAU IPPK MORF4L1 RPS6KA1 ST14 ESYT3 IL32 PIK3C2G RDH13 GALNT6 TENT5B SLC27A6 S100A14 UNC93A CALN1 ARHGAP30 SLC26A7 RARG PI3 KRT77 COXFA4L2 ENTREP1 CCNO CA2 SGSM1 PCDHB7 SH3BP1 NIBAN1 LHFPL6 PLEKHG3 PFDN4 ABCB5 C2orf72 KRTAP3-3 AGR2 CLUH RHOD COL4A5 TMEFF2 ELF3 TP73 C15orf62 BTBD16 NFE2 ZNF467 MAP3K21 MYO3A SESTD1 NEXN KRT14 SLN UBTD2 DSP CDH22 SLAMF7 LCE1E LRFN5 PPFIA2 AWAT2 PLEKHH3 CTSV BMP7 SNRPG C1QTNF7 EFNB1 GFOD1 SPINT2 RPL21 SPHKAP TDRD5 LIMA1 CATSPERT PKP1 TULP1 GPR87 RNF43 NKD1 HCN1 SMPDL3A FHAD1 PTCH2 CLMB PNPLA1 FAM178B TFAP2C TET3 PDPN C9orf152 SCIN IGFBP2 PPM1J ELOVL3 CREM PFKFB2 ANKRD65 YOD1 CDCA7 ADCY8 FBF1 RDH16 PSAPL1 SCEL TRIM29 KCTD1 TRPC1 ULBP1 TAC3 OTUB2 SLCO4A1 ZFHX4 OTOGL SWSAP1 TJP3 RHCG TNC C3orf52 TRNP1 H3C6 CCN4 MUC5B PAX1 KLK11 CBLC C21orf58 EDIL3 TBC1D2 DRAXIN CLCA4 EPHB6 DPP6 SOBP HAS3 IL18 ANO9 MUC7 C12orf56 TMEM45A KLK4 RAB23 FAAH2 BARX2 TTYH1 SOX6 FCHSD1 CAPNS2 GOLIM4 GDPD3 OSTN SLC13A2 DLX5 MAN1A1 FABP4 WASF3 EZR WFDC2 PSCA CLEC4G SLC7A5 TRPM1 ITGA8 LINGO4 FLG ASXL3 RASSF8 MMP11 FAM131A PNPLA3 DGAT2L6 LRRC4C GGT6 MAPK13 SH3BP2 GCH1 DHCR24 PRR15L PAQR6 RAB25 FAM3C GADD45A DMKN LINGO2 BRI3BP PPARGC1A ERICH3 KRT73 DUOX1 MYB PRSS16 SLC22A5 FUT3 PLK1 F12 MAP7 SUSD2 KLF8 CDH19 KLK1 RAB8B KLHL4 GNG2 RASSF10 LTB4R RAB40C SEPTIN3 TYR LRRC2 TFAP2E RTN4R SYT11 CLIC4 B4GALNT2 PCSK5 VIPR1 ALDH3A1 LTB4R2 ITGB1 WNT10A NMU AZGP1 TPM4 SALL1 RNF227 SERPINE1 RSL24D1 CARD18 KRT28 TMEM86B LRP4 ZBTB7C ZNF750 KRT25 DTNA USH1G RPS27L PNLIPRP3 EVI2A TNS4 HPSE PPP1R13L ITPRID1 SMIM3 EN1 TPD52 SYNE2 UBASH3B NRARP SLC28A3 C8orf74 WNT16 IL20RA JAG2 LHX9 CALML3 SPOCD1 ANKRD18B RAB3B TUBB2B CENPT DCX OBP2A HIP1R FGF5 ASPN ADM5 PTPN13 HSBP1L1 MYCL DEFB1 ZDHHC12 DTL TMPRSS11F HAL WDR62 CD1A GNG10 CARNS1 HSD3B1 TENM2 SLC6A9 PPFIBP2 HAND2 DKK3 CLDN8 AFDN L3MBTL4 LIPK RNF223 TBCA CGN SLC10A6 SLC34A2 SORL1 EML6 ZC3H12A C1GALT1C1L EVA1A SPRR2D FUT2 HOXC10 ZEB1 MAL2 PCDHB11 KRT72 LGI2 MFSD2B CHP2 SPATA22 CCER2 NUDT8 NRTN HMGCS2 HOOK1 SHROOM3 TUFT1 NMI HOXD13 PRKD1 NTM IGSF9 VAMP8 RHOQ LYPD5 OTX1 RYR1 CCPG1 TMEM40 MITF IGFL3 HOXC12 NIPAL3 GLB1L2 MAPKAPK3 PRKAR2B EME2 DUSP14 IGSF3
